Paper: PMC3408577 (part 6 of 10)
Gene lists read by software from the paper's tables and supplementary files (Rummagene). Names were converted to human gene symbols, whatever the organism studied; row order is not kept.

Column: NIHMS382267-supplement-3.xlsx-Downregulated-Gene_Symbol_8
Caption: fold change in 5/17 (29%) of the tumors with erlotinib acquired resistance (Figure 1b, **Supplementary Table 2**)
Genes (2236): NRARP CDH6 MAGI2 NANOS1 GFPT1 ZBTB8A CXCL6 KCTD6 HIC1 PI3 EPB41L4B RASEF PDZD8 ST6GAL1 OMA1 SCFD2 LPAR1 PKM PCSK9 SAMD1 GUCY1B1 SLC43A2 PCOLCE2 HSD17B2 ETV5 SPTLC2 FGFBP1 ALDH3A2 SMARCA1 GMDS NBN DAB2 STK4 IFI27 LY6E GPD2 TOP1 SYNE2 GPR68 CD164 SUOX VCAN DEPDC1B PSMG1 EIF4A2 COL2A1 RBFOX2 CHI3L2 LGALS2 ERO1A ACER3 POLR3D PLEK2 RAB8B TRIB2 PPP2R2B CLIC5 PHLDA2 RNF43 TTC9 DDHD1 KANSL1L ELAVL2 YIPF4 ANGPTL4 RASGEF1A ZDHHC21 BASP1 TMPRSS4 PIGN TP53RK TOMM40L PHLDA1 EPB41L5 LBP ABCA7 TPK1 HDHD3 GPR137B ASTN2 BAG3 C5 ITGB1 GLRX2 FSCN1 FBP1 RHOV TP53INP2 SLC16A1 GPR37 RASSF8 COL4A5 PDHA1 SLC6A8 FEN1 ZNF692 RIOX2 UBA6 APOL6 IFI44L SLC11A2 CDC42EP1 GK PPHLN1 TMCC1 MB MMP15 KDM1B CDC25A CLDN23 GMCL1 ONECUT2 CHDH SYTL2 CXCL11 LYST CACNB3 SNX10 NETO2 KHNYN PDE4C IFNAR1 MEST ITGA5 FARP1 PIK3R1 TMEM68 SCYL2 KRT19 AKR1C3 ADORA2B POMP SNCAIP TMEM51 TFPI CD74 BAMBI OSBPL8 TNS4 TLE1 USP28 TTYH3 CCDC77 YWHAB CXCL3 JDP2 HEXIM1 DLG3 NMNAT2 GJA1 SECTM1 PGGT1B SFT2D2 CASP7 MARK1 PPARD XBP1 HNRNPU PGF IRS1 TBC1D24 RAP2B CRYM SEC24A STARD4 SLC31A1 KYNU ARSB ATP5MC3 ZNF200 SLC18B1 RB1 KIFC2 BDP1 KATNBL1 FOXJ3 CSRNP1 CCDC148 IFITM2 HIP1 HHAT HLA-B TNFRSF10B ENY2 ZNF644 SCOC CCDC88A DSCC1 HSP90AB1 KIT B3GNT3 EIF2AK3 ZNF610 ABAT ULBP2 HLA-G ATXN10 DNM3 RRBP1 MARCKS SOX2 WDHD1 P3H4 NAPSA TRIB3 TM4SF1 PBDC1 FN1 PLA2G4A UCHL5 TDRKH S100A2 CCNL1 ZNF300 IL32 CLK4 GSDMC FOXA1 FMNL2 TTC39B DUSP5 PROM1 MPZL2 LONP1 HPRT1 HHLA2 SCAF4 THBS2 PAK2 ASF1A RSAD2 SNX25 USP34 HSP90B1 SPRY4 IGFBP3 DESI1 UBASH3B CCL2 HNRNPH3 ERCC6L STK38L ST3GAL1 HSPD1 CD46 PDSS1 AIM2 PTBP3 MEF2C TRPM4 ST6GALNAC1 TSFM SPRR1B SETX ID2 CXCL2 SPP1 PICALM TNPO1 CACNA1D SCLT1 SHROOM1 TXNDC15 FLRT3 CDC42EP5 SMAD5 THAP2 SMPDL3A G2E3 TREM1 TUBA1A PKD2 PHC1 MTG1 XAF1 IL37 BMP2 SLC4A5 IGSF3 EFS MAGI3 UBAP2L MPZL1 GCNA JUN LONP2 IL2RG NUP214 DDX5 UHMK1 CSTF2 PRNP TMEM165 VSNL1 IL11 TLE2 BHLHE40 RGS2 CTSB GBP3 RNF145 AKR1C2 TAF9B MAP2K6 TUSC3 MORF4L2 GALNT4 DEGS2 ERGIC2 LONRF3 MBD5 HGD FGF9 LAP3 IFT70A NXPH4 UBE2D2 SLCO2A1 STAT1 LMLN CSTB CASP1 CARHSP1 RGL1 FGG COMMD10 SLC1A1 MGAT2 PRSS8 GRAMD2A RBL2 TENT5A IFI35 KCTD1 EMP2 DAPP1 CRYBG3 ADAMTS9 ACSL3 CACHD1 WDR89 EPSTI1 RHBDF2 NCOA3 MYO1B NDUFB2 MSX2 TMEM37 SLC25A27 DZIP3 STARD10 H2BC21 PPP1R14D NFIA CREBZF PHTF1 EXOC6 GALE C5orf24 PXDN PMP22 SLC35B3 VPS53 DCBLD2 CXCL8 CYP2J2 CYTIP PGBD2 SYNGR2 FOXP1 ERP44 EPS8L1 GJB5 TMEM117 ST3GAL5 LURAP1L ITGA6 EPM2AIP1 GLS OLFM4 RAB3D SLC4A4 SLC3A1 USO1 SIX1 APOL1 TEP1 TM9SF2 LRP4 EED THADA ARLN FST KIAA0586 TMEM170A MAF GDF15 N4BP2L2 VPS37C NCSTN KRT23 ID1 MUC4 DST FBLN1 KDM5B ANKS4B NDNF MAT2A ETV1 SH3PXD2B GPR157 MYB ERBB3 CDK19 CEP57L1 SAR1B FASN FKBP4 PTX3 THAP10 MARVELD2 DARS2 CCDC15 DHPS RC3H1 LRP12 CFI KCNK3 LRRN4 F2RL1 MTREX METTL8 ABHD6 ABCA12 EFEMP1 LMNB1 ATP1B1 COL21A1 PIGM LY6D HYCC1 FRAS1 PREPL PML OGDHL WSB1 PDIA4 SLC2A1 DEPTOR SOCS1 ABCB6 STON2 DYNLL1 NHERF1 INHBA JUND HLA-DPB1 ZNF239 PPP2R1B ZNF703 TMTC3 SLC27A3 UCK2 IWS1 CTSE UBQLN2 PSME3 TBCK MMP13 ACAT2 GXYLT1 ABTB3 MYBL2 FABP5 SAMD9L SLC22A23 USP18 ZNF84 PDE5A FRY PCSK1N DSP CYFIP2 PSPC1 CYP4X1 KIDINS220 MAGED2 EPHA2 DTNA RAD51 ZNF626 S100A9 BLVRA GYS1 TOX3 LAPTM4B MAGEA12 LAMP3 RBBP5 KDELR2 NFE2L2 CYP2C19 NPC1L1 ARRDC3 MFHAS1 CENPI SPRR2B STOM SBK1 BRI3BP PDGFA TOX2 IDI1 HIVEP3 CHSY1 ARRB1 ZNF567 SGMS1 GEMIN8 SLC44A5 NREP LRRC8C SSR1 SBNO2 PIGR HILPDA RRAS SERPINF1 PRKCA CNTLN EPOR DPP4 TNFRSF25 ZNF750 A2ML1 OSGIN2 EXO1 INSR SNX18 CATSPERB CREB3L2 RAB23 SRSF10 PDIA5 C3 THRB GRB14 GPC4 CLCA2 ACTN1 APOH FHOD1 IVNS1ABP ENTPD7 TOR1AIP1 TNFAIP3 NINL COL1A1 MPC2 KCNN4 IL33 SLC26A2 CARD8 TSPAN3 SPTBN5 ADAM28 FFAR2 UNC13B NEIL3 ITGB2 LGALS9 TIAM1 CCDC18 OAS3 ENOSF1 HMGB3 DNAH2 TMEFF1 LTBP1 ATP8B1 AKR1C1 RUNDC3A ARHGAP44 KCNJ15 SERPINB13 OAS2 HLA-DRA FAHD1 ISOC1 ATP1B3 ANKRD22 COPZ1 TRA2B CSE1L CRNKL1 PKDCC BCAN CXCL14 SLITRK6 CORO2A BACE2 KALRN WDR5B CDC42EP2 BTG2 ANXA10 DNM1L GOSR2 FRMD3 RPAP3 ROS1 P2RY6 MAP1B CAPN8 PRAG1 NUCKS1 B3GNT2 TNFSF13 TRIP11 C9orf40 GJB1 DSC2 POLQ ENC1 TNFRSF10A PECAM1 PARPBP ZNF682 MAB21L3 BCL2A1 ST14 CLCC1 KBTBD6 SUB1 LEO1 CRELD2 CALU PDIA3 GPR160 GTPBP2 SPINK5 IER5L FBXO16 IL6ST BCL7A ZBP1 CNP PLAC1 DENND2A PIK3AP1 SPTLC3 PAFAH2 TRIM10 MAP4K5 GAL3ST1 SLC44A1 GLRX ALDOC PFKFB4 CENPN MRS2 VSIG1 ST6GALNAC5 IFIT1 MINAR1 APCS SPX ZG16B SMAD1 F11R GCNT3 PLEKHG1 HIGD1A SLC35F3 RAPGEF5 SUCLG2 NPDC1 CYP27B1 LGALS4 ANXA1 CLRN3 ADRB1 ITGB8 CD14 DGKA TCAIM VLDLR PID1 UGCG TMPRSS2 SLPI TAF1A CHORDC1 TMEM97 C1S SLC12A2 MAGOHB KRT12 PADI2 RAB7B SLC39A6 ATP2A3 ABCC6 S100A7 GUCY1A1 RPS6KA2 CYP39A1 SLC1A5 RER1 HOOK3 CDC6 SLC33A1 BGLAP PIGF THNSL1 SLC28A3 PRMT6 MEGF9 PFKFB3 TMEM45B ADGRF5 TRAF5 REEP1 DDX17 GAS2L3 PEA15 LAT2 SLC16A10 PGAM1 ATP2A2 KIF23 CXCL17 GDPD1 NEDD9 PPBP TMEM170B SELENBP1 RBM4B PATL1 HLA-C TIA1 INTU SLC5A3 NOSTRIN RESF1 ISG15 OBSL1 SSR3 TPM4 ICAM1 PLEKHH2 GYG2 AHCYL2 PDLIM3 CPSF2 PITPNC1 TRIM38 SMAD6 HSPA12A PPP4R4 CDC37L1 DRAM1 RASA2 LONRF2 GRIN2D CDH1 IRAG2 ATAD2 VASH2 DNM1 ST8SIA4 HYAL1 SPDEF PSAT1 FOXD1 ADH6 NQO2 CFLAR PLEKHH1 GMNN GNAS QPRT ADGRF4 CFAP44 EPN2 COL7A1 MORC4 SLC29A2 VRK2 SNX5 ARL6 CDCA3 MAGT1 NOTCH3 CYP2C18 AKR1B10 PPP4R3B CKB ASRGL1 PRXL2A SESN2 TAP1 CDC42BPA ZNF404 WDR33 SEC63 FUT3 SLC2A3 PLD5 MILR1 NDRG1 RBM39 SERPINF2 KMO SMARCE1 MST1R PLAUR EEIG2 E2F7 CPE SLC39A5 INTS3 PLS1 MOB3B NEK7 SEMA6A PDIA6 ZWILCH SCGB2A1 PGGHG FA2H AQP5 SPRED2 PGLYRP4 SLC35D1 HYOU1 SEC16B UGDH CISH NIPAL2 KRT17 TIPRL ADGRF1 MRPS10 TMEM167A FXR1 NOX1 ZRANB3 MCPH1 CHI3L1 CHODL CSAD MMP12 MAST4 KCNQ1 XCL1 TERF1 TPM1 TMEM39A CDR2L ABCE1 NCBP1 KRT6B ELAVL1 PRDM1 MAGEA3 YTHDC2 ZDHHC5 ETNK1 LMCD1 HDAC4 TMEM50B TSPAN12 GBA3 BGN NBEA SNX21 MIS18A CFH EPS15L1 TMEM184A ALDOB RAPH1 RAD21 SLC6A12 L1CAM SLC44A2 GPX2 RNF128 TMEM53 WDR4 L3MBTL1 C11orf24 DUSP10 EHF SCARB2 B3GALNT1 KRT15 ASPH HLA-DMA EML4 AGFG1 RIMKLA ARMCX5 SUSD4 PALMD CA13 SLC25A30 RASSF4 DCAF1 ORM1 GLDC GOLT1B UNG RDH10 TPD52 MTHFD2 RNF213 UGT2B15 MMP1 SLC1A7 RBM6 NDE1 STIP1 NRTN SUPT3H TP63 SFXN1 MIS18BP1 CERS6 IFITM3 DENND1A NXT2 MATN2 BTG3 TNFRSF11A TCEAL8 NAPEPLD RCAN2 UBA7 MAFB SOD2 FGA TPRG1 CSGALNACT1 THSD4 ARHGAP18 HES6 SPIN4 SORL1 TNFSF10 PARM1 HK2 CREB1 RAB10 DNAJB13 ATP10D PRKAR1A CXADR PARD3 SQLE ZNF189 NUSAP1 MCM10 PDE7A LRRIQ3 SERPING1 ROR1 DNAJC22 CNKSR3 CYP1B1 ELMOD2 CEPT1 KITLG FAM20C TMEM62 MYCL GABBR1 SHC2 ENO1 CALR SRCIN1 SPAG4 HOXB2 RRAGD SH3RF2 POFUT4 MGAT3 ANG ZCCHC2 PNPLA3 TBC1D32 TRMT1L ECE2 CXCL1 ZSCAN4 NHS MSN TOP2A SRD5A3 SIPA1L2 EFNB2 ZFP69B BICD1 GINS2 TNFAIP6 G6PD FAH GRK3 GINS1 RASGRF2 OTUB2 ALDH1A1 MCC NUDCD1 LCK CTTNBP2 GTSF1 HOMER1 CPXM1 BRWD3 FAM114A1 DNAH11 TMEM45A DOCK8 ACSL1 SYNGR1 MCL1 CLIC4 ACTR3 G3BP1 WFDC2 C1orf53 ARHGEF10L CYP4B1 RAD51C SHFL ARL1 PADI3 CDC5L SAA4 GNE CP ANPEP SMC1A CDKN1A RNASE4 HLA-DQA1 SLC44A4 CHRNB1 IER5 RABIF IBSP CSTA TNIK CHPT1 TSPAN8 APOOL GPX8 HECTD1 NME7 STAT3 CEACAM5 RNF24 KCNJ16 HOXA13 PDE9A CEACAM1 TFCP2L1 IL36G DUSP4 ALDH5A1 FAABTP APPBP2 S100A10 TBX15 SYT17 SRSF7 MUC3A CPM DPYSL2 ZNF706 TAGAP TMEM254 IL17RB JADE1 RDH13 CCT5 DEGS1 SESN3 TTLL7 ATRX ENO2 GALNT6 IER3 MANF ANXA13 KSR1 MYO15B SPC25 RAB27B SFT2D1 MAPKAPK2 RRM2 TOX NPNT SLC2A13 GOLGA8A TNS1 OAS1 PTPRD ISG20 CLINT1 ADA BAIAP2L2 WWP1 BPNT2 ENDOD1 DCP1B HLA-DMB ADM AGR2 ATP7B INTS7 AMOT CACNB2 GPC6 SLC40A1 TM7SF2 KRT6A CDC42EP3 REEP6 RPL22L1 MAGED1 IQGAP1 SGK1 MOB1A DHCR7 SMCO4 BANK1 FERMT2 CRIPT SANBR SESN1 CA12 NCALD P4HA1 ACACA DIAPH2 CTSC HLA-F IRF7 SORT1 LOX CCPG1 HEMK2 HEG1 DISP2 REC8 HFE ENTPD2 BMP4 ERRFI1 CDC23 ZFX TMEM135 BRCA2 IP6K2 FAM161A C3orf52 UGT2B28 MMP7 EBP S100P TEAD2 SNAPC3 GDA SLC45A3 MGAT4A DCBLD1 CCNY HACD3 ZNF93 EIF2AK2 CLEC7A TP53 VEGFA PLPP3 SRPX2 PCDHB16 AGT CAPNS2 OPTN PKIB SOCS2 IFI30 ANKFN1 PTCH1 TMC4 FOXQ1 SCN9A LGR6 PRLR SLC38A10 PCDH7 GSTA4 CLDN1 LBH TPR ZNF587 SIRPA CEP112 TMED10 MTCL2 ITM2B BATF2 TTC6 MRPL50 HSH2D SERPINA1 EHBP1L1 PLEKHF2 TSPAN1 XDH ANKRD36B P4HA2 MIB1 PLXNA2 PLBD1 NCF4 PPP1R1B RHOBTB1 NCOA1 IL10RB NDUFAF7 CSGALNACT2 TPCN2 FHDC1 SLC27A2 STBD1 SLC16A3 KPTN RIT1 GALNT3 HELZ2 TRPC6 FGB SLC4A7 PLA1A MBTD1 PPID ZNF347 PTCD3 PHKB UCP2 TMEM41B CARD16 SUPT7L B4GALT6 KCTD11 IGSF9 YIPF6 APOBEC3G RBMS3 DTL CA9 IL1B SPARC CTHRC1 PSMA5 ZFYVE28 NLRP7 GRHL1 HES4 PITX1 TSPAN13 NPAS2 SAP30 VIL1 TMED4 IL1A TMEM64 HRH1 MAMDC2 ALG2 SEC23B RSRP1 PANX1 PKIA CFHR2 POGLUT2 SPRTN COL9A2 ARL5B RIMKLB CCNJL TEX2 COL28A1 RPL31 KANSL1 NR2F1 PCNA TUBB2A PRODH ADSS1 ZNF202 PRAP1 TMCO6 TPST2 PPIL1 ADARB1 ALDH2 ZC4H2 MYL9 LTBP2 S100A12 VAMP4 TUG1 TMEM125 RGS12 NDUFAF4 CTNNB1 PIWIL4 PSEN1 IL40 FUT6 HSPA4 SYT1 IL7R EGLN3 KLHDC10 ADH5 THRAP3 ID3 IFIH1 BSPRY NQO1 XXYLT1 FREM1 CLDN2 EHD4 TRIM15 NKX2-1 DBI RPL13 NUPR1 PTGS2 MDH1B KLF8 KIF20A RIPK2 DNAJC3 FKBP7 FGF13 STX17 ADCY5 ITGB4 SESTD1 LPIN2 LYPD6B DENND4A SPRR3 AGA C4orf46 HOPX ADTRP GANAB CEP128 CDH17 C1QTNF6 RERG PIR COL5A1 SEC14L4 MAP3K13 C4BPA B3GALT5 TNC PNMA2 PRKACB ARL6IP5 GBP1 PNPT1 CCNE2 ZNF618 CELSR1 ALDH3B2 CEP290 PUS10 ARL4D LRRC31 ACE2 GLIPR2 CHAC2 RASGRP1 CFAP298 ZNF506 KBTBD7 METTL13 TAS2R14 GNAI1 TTC7B AZIN1 SUGT1 SRSF2 CTPS1 ZIC2 BATF SKIL MECOM KBTBD8 RHOB NDFIP1 FAM20A USP13 MFSD2A CALM1 SSBP2 CD24 MMP10 CIB4 FUT4 GLUL SLC23A3 KCTD15 DDX3X RCBTB2 ARMCX4 ESCO1 GGCX LYZ ZDHHC14 BMPR1B RPS24 SOX6 ATP2C1 PRR15L ACTB VDR TGFBR1 DDR1 ITSN1 C21orf91 SCARB1 RBPMS YIPF5 PGM3 STK36 CHD1L SOX9 PAPPA PARP10 LMO7 TMEM63A IL19 TFRC SULT1B1 HLF MUTYH LRFN3 LIMCH1 TOR1B SUV39H2 CLHC1 PEX13 SCAMP1 ZNF585A ALDOA TENM2 FOS RNF144B CNIH4 CRACD HOXC6 ASAH1 COL24A1 RBL1 OPA3 TUBA4A CRP EIF3C GPATCH2 P4HB CLIC2 PPP1R14C ZNF117 PPP1R3C STX19 S100A8 CAMKMT COA1 HACD1 MSMO1 SLC30A5 LEPROTL1 MAP3K9 STX6 SIDT1 PRICKLE2 ENSA SLFN12 B3GNT5 BDKRB2 ATP11A POLE2 CRYBG2 FBXL20 ERICH5 ARL4C MCTP2 PFKL ZNF273 PSMG4 ASGR2 PAEP MAGEA6 DDIAS SYTL4 GABRB3 CDC50A PHF20L1 TMC6 FAM111B S100A14 CXCL5 ATP6V1D BMP1 SLC2A10 ABCA5 GSDME ITPR1 TGFB2 NCAPD3 BDH1 TMEM158 HMOX2 KDELR3 TMEM260 CCNYL1 INSIG1 AP1S3 MOB3C ARSJ ACOX2 LUZP1 LTN1 EID1 NKIRAS1 SLC7A5 CEACAM6 NRXN2 TRPS1 FAM3D CDK18 PNKD CCL28 S100A6 BMP8B CEACAM7 SCD CKAP4 SDC1 IRF9 JPH1 ATP11B CYS1 DISP1 SPANXC SPRY1 EPDR1 CFAP96 OIP5 LCN2 CYP4F3 NALF1 MFSD6 CASP6 PLEKHS1 MTRR SLC6A20 WNK1 SMPDL3B TMX1 SRSF12 TMPRSS3 LRP8 AGO3 COL13A1 PAPOLA KIFBP ZNF207 TFPI2 TRIM9 CA2 HSPH1 KDM4B TNFAIP8 LYNX1 KRT16 NR1H4 WDR77 BCL2L1 LGSN TMT1B ARAP1 FABP6 PREP UGT8 HAS3 ADAMTS1 TGM2 NMI C2CD4A TFF1 MICAL1 HAVCR1 KHDC4 ZMYND8 MKLN1 TUBB3 TMEM163 DBT TRIP13 SLC1A4 C1orf21 FERRY3 PCSK6 KIAA0040 ZNF738 MTUS1 ACSL4 IGF2R KLK11 STAU2 TRIM26 KCTD14 KDM5A TCIM HBEGF PLOD2 EXT1 NECTIN2 INTS6 CADM1 ANO1 RPGRIP1L TFG FGFR3 BLCAP PLAAT4 GGTLC1 SLC8A1 SH3PXD2A TMED2 HECW2 EMB GOLGA7B TICAM1 HLA-DPA1 DHRS13 IFNGR2 ZNF223 TUBG1 ITGA3 POLR1B FAM13A DHRS2 RBAK IL36RN BCL11A SND1 F3 SERPINB8 SCD5 ZC3H7A PROM2 DNAJB4 HBE1 SP100 TRIM36 PDGFD CSNK1A1 SERPINE2 STN1 CYP26B1 C9orf152 C1GALT1 RNASEL IL1RN ALDH18A1 SULT1C2 MYO5A SRSF6 SIAH2 SPOP TNFSF9 MATR3 CEP83 MX1 RTP4 MPP7 HMGCS1 KIF13A DPYSL3 ST6GALNAC4 TPP1 SLC5A9 TMED9 OAF TMEM65 SDF2L1 NEBL CACUL1 OSMR ACVR1C RDH11 TRIM22 GPD1 FREM2 BBOX1 PPM1K SLCO3A1 GFPT2 RNF125 DHFR DR1 TM4SF4 TM7SF3 IFI6 KMT2A OGFOD1 QSOX1 TLE3 BPNT1 PLK3 OSTC TEX9 LRP5 DNAJC15 CETN3 PABPC1L GLTPD2 DEPDC7 MRAP2 SLC35G2 ENPP5 SOX7 ZNF436 DPY19L1 IRX5 CPNE3 DHCR24 AMD1 PPM1B IFITM1 KCTD12 CIMAP1B SENP6 PCDHA2 EBI3 MRPL1 FAM149A IFI44 NR1I2 PLAT CHD9 SLC37A1 PTAFR HSD17B6 SMARCA5 IL17C PTPN2 SIK1 COBLL1 SURF4 DNER NNT NME5 DNAJC12 OCLN ANKUB1 AGPAT3 SREBF1 MMP3 CDCA7 SORBS2 ARHGEF26 SMCHD1 IGFL1 DNAAF9 NUP62 UBE2T CDCP1 ATL2 GRIP1 STK38 FNDC3B SLC43A3 HABP2 FMO5 HMGCR SYNCRIP MATCAP1 FUT2 PCDHB7 JAG1 ASPHD2 TNIP3 MSI2 OPN3 TRIM14 KRT14 BRIP1 UHRF1 ZWINT SRPRB UBTD2 CCDC50 ACMSD GOLM1 EVA1A UBE2L3 LINS1 EIF4G1 FOXA2 NFAT5 RAP1GAP KCNQ3 MRPS14 EHBP1 IDO1 AREG ANKRD50 GINS3 NFKBIZ FXYD3 SNX16 ULK4 RBM11 TTC3 IFNGR1 DENND2D SERPINB7 OGG1 SMG1 CIRBP PDLIM4 PIGU EXTL2 TLNRD1 OGT DCDC2 ILDR1 RWDD2B MMP28 ATP10A C6orf141 TBC1D8B SRSF1 CBX5 RAB7A HSPA4L CMPK2 STC1 TC2N PAGR1 SLC60A1 MAP3K20 CARD9 PLXND1 SLC12A8 TUBB4B HSP90AA1 PTPRK PAM DUSP9 MPHOSPH6 SAT1 PLSCR1 AKR1A1 PPM1H EPAS1 UST MTMR1 PTPN11 GPR180 SPRY2 MALL SCCPDH GGT1 BTN3A2 LPCAT1 PRUNE2 SELL PPIC ANXA4 BRWD1 CXCL10 PTPRG PDXK ARMCX3 PYCR2 CADPS2 MUC13 IRF6 RIN2 DDIT4 CRABP2 MAN1A2 ATRN KCMF1 CYP51A1 EDEM3 UBFD1 SHC3 CYP4V2 TDG ANKRD37 TMTC2 PSIP1 TP53BP1 EPRS1 RNF183 CHIA NRG1 TYMP CSRP2 THTPA PPP2R5B ODF2L GPR15LG CCL5 KIF21A RGS3 SFN ABCC3 OVOL1 HES1 THAP6 TRA2A PKP4 PCDH9 SP110 TCN1 HPGD DHX36 USP31 GALNT18 IL1R1 RSPH1 UBE2L6 SRSF3 DUSP23 LRRC8B SCN3A FAM120A RAB3GAP1 CREB5 SUCNR1 BCAT1 STARD5 FADS1 IL1RAP CD47 WLS LAIR2 IYD RUNDC3B CCR1 S100A7A DYRK2 CAPN3 OXCT1 LHPP IL4R PPFIBP1 ZFP57 GJB6 STS CLEC2B TIMP3 PIN4 PTK7 ABHD5 IL27RA STC2 KCNC4 CDC45 MKNK2 CEL RNF170 PLLP CLCN3 EBF4 SPRR1A ZNF107 PLXNB3 RNASET2 ZMYM5 MUC5B TET2 GBP6 FDFT1 CHRNA5 RHBDD1 ZNF780A ITPR2 RMDN2 PTGFRN KCND3 WDR54 ACKR3 TNFSF15 TBC1D1 CMTM3 BST2 RBM8A TMEM17 KCNK5 PRRX2 RAB38 SLC46A3 ZNF641 NUP58 CORO1C PHF11 IGFBP7 CX3CL1 C1orf115 ITGB6 VRK3 UTP14C CCL20 COL27A1 MAN1A1 GDPD3 DLG1 ATF7IP RFT1 NASP VIPR1 GFOD1 ELOVL6 CEMIP2 HLA-A F2R INHBB KRT13 RRP15 ATP2C2 LIPG ZNF331 MUC5AC TSPAN31 SLC6A14 DCPH1 SUSD2 AGGF1 PBRM1 FAN1 PTHLH LIPH NALF2 RNASE7 ATP7A LRRC8D LYN YIF1A THBS1 BTN3A1 GK3 CCND1 THBD CNOT9 MYDGF SLC39A8 PIK3CB HSPA6 VPS36 DHFR2 UGP2 DEFB1 ARHGAP26 NUFIP2 SAMD13 IFI16 PPP1R13L ALG10 P3H2 DUSP16 TPMT FNTB PAPSS2 GALNT7 TRIB1 PSPH NCKAP5 SHMT2 CELSR2 DIRAS2 CEMIP DGLUCY PGCKA1 CCDC198 BIRC5 HS3ST1 NEURL1B LDLR HINT3 TAPT1 IFIT5 FBXO5 CYCS PCDHB10 ZBTB21 EPHB1 TINAG BICDL1 SEC24D RHEX KRT20 ATP13A4 BOD1L1 FARSB CARNMT1 ZNF562 EFHC2 DUSP6 SOX4 COL15A1 COL4A6 DIPK1A STK17A PIK3R3 PXMP4 FCMR BAAT SEMA4B CLEC2D MARCKSL1 NAA15 ERO1B LDHA TMEM214 CBX2 TIMM8B SPRED1 ETS2 IL20RB SLC35B4 TLL2 TMED5 DNAJC21 ZFR LIF IFNAR2 KRTAP4-1 NCOA7 MLKL CDK2AP2 FAT2 LRRC19 PELI2 MEGF6 ZHX2 KYAT3 KRT5 MN1 CHST4 GLYATL1 MOB3A ZNF704 PNN PAG1 B3GLCT CYP2C9 SULT1E1 VCAM1 HNRNPA0 LOXL2 SH3BP2 PRKX PDE12 SH3TC1 NABP1 HDHD2 FKBP14 SGPP2 ANKRD60 MLLT3 DOK4 XPR1 CYP3A5 PIGP COPS8 CPD NFYA GART CEP43 TRIM5 DSG3 IL7 ALPG KNL1 ITGA2 PPFIA4 IGFBP2 VTCN1 BPGM LAD1 ZNF503 AKAP13 PGK1 PLPP1 LPGAT1 STEAP3 ZFP36L1 TRIM69 MYO3B FRYL ANKRD36 NYNRIN FAM169A BID ZNF253 MICAL2 TRIM29 HSPA1A GJB2 GLIPR1 ADGRV1 MX2 ATP10B GLCE CDC14A

Column: NIHMS382267-supplement-3.xlsx-Downregulated-Gene_Symbol_9
Caption: fold change in 5/17 (29%) of the tumors with erlotinib acquired resistance (Figure 1b, **Supplementary Table 2**)
Genes (1766): PDXDC1 PELI2 TYMP OAS3 RAB11FIP1 TMEM178A VIPR1 PAPSS2 SPRY1 IFIT5 PFKFB3 CYP1B1 DHCR7 RHOB P2RX4 HLA-DRA HGD HERC5 IL4R MXD1 RABAC1 TLE2 CD46 SLC2A8 EFEMP1 TOP1 GAD1 PUS10 TNIP3 SMG1 HMOX1 ADGRF5 IL13RA1 FRY LRRC8B ANKRD36B DDX60L SERPINA3 LRRC19 SZT2 ZDHHC21 NLRC5 TPRG1 SLC4A4 SHFL COL24A1 ACVR1C JDP2 FNIP2 TIMP3 PROS1 CYFIP2 BTN3A2 EHMT1 NCSTN ANKUB1 RAVER2 HLA-DMA GSDMC WEE1 IFNGR2 ABHD5 ZSCAN31 KCNJ16 A2ML1 STK17A PJA2 PSPC1 SRPRA SLC39A7 ZNF516 CRP PFKFB4 ANXA13 CNIH4 LRG1 DVL3 SYT17 GLTPD2 GAS2L3 RORC TFPI2 GDF15 FBXO16 KANSL1 PSMB10 SULT1E1 CEACAM6 ZNF503 MMP28 CLDN7 VAV3 CTSD THEMIS2 DUSP10 STAT2 SOX7 KRT6B MT1X TENT5A PML PPL B3GNT2 GPD1 TENM2 GLCE APOL1 LACTB GBP6 VWA5A HDHD3 KCNK5 HYAL1 ZNF275 TRAFD1 GPNMB IL27RA GRK3 SLC6A12 PIWIL4 KYNU PKIB CAMSAP3 SECTM1 WAC DRAM1 FMR1 DISC1 SRD5A3 ISG20 ZNF223 ADH6 REC8 IYD ARRDC3 DNAH5 TFEB KRT12 RNF213 ADSS1 CYP3A5 AKAP13 CYP27B1 CDCP1 S100A12 KDM7A DUSP1 LPGAT1 IGFBP2 F11R MGAT4A ACVR1B IL36G KRT16 SESN3 C19orf18 WDR91 MMAA EDEM3 DLG3 IFI16 TLL2 ST3GAL5 DEFB1 NFKBIZ DAB2IP IRAG2 DIAPH2 ITM2B SPRR1A GRHL1 TMED9 NCK2 ATRN SPPL2B RDH10 SLC16A3 PLOD2 ANXA1 DISP1 MYRF CD74 BCL3 S100A9 PARM1 ZFYVE28 REEP6 CPM CCDC50 IL40 SRCIN1 TFG MECP2 LGSN HID1 AIM2 CTNNA1 SLC16A10 ST14 DIPK1B UBE2L6 GDPD3 MUC13 SESN1 PAG1 CSRNP1 FAM3D VEGFA SEC24D PTAR1 TMC5 TTC6 NCOA1 ATRX SLC39A6 SLC6A6 DNAAF9 GRB14 CASZ1 RDH13 EXD3 PTPRF LDLR ACAT2 RAB27B SIK2 SSBP2 KRT23 TRIM26 IFITM3 BICD1 DENND2C SLC2A1 AKR1A1 ZFP36L2 FTH1 ATP6V1C2 PIGR CYP26B1 CRELD2 BCL6 HYOU1 GPC6 SOCS1 PERP S100A7A IDO1 CCDC32 CXCL8 LCN2 PICALM TM4SF4 MTHFD2L NKAP CRYM NKX2-1 PLPP3 SCARB2 ANKRD50 PCDHB14 RIC1 LPIN2 ST6GALNAC5 PATJ GGT1 CD24 SYT1 HES4 LIPH TRIM10 CELSR2 IKZF2 HAVCR1 NAPA FZD5 TFRC GJA1 LTBP1 PTPN22 DYRK2 CBLB COL1A1 IFI27 ERP44 BLVRA SHC2 STN1 BCL2L15 UBQLN2 CSTA ID2 ZNF84 RCBTB2 FGB RHBDF2 MX2 BRWD3 PRRC1 PHLPP1 CCL28 NUPR1 CXCL14 TRANK1 MYCL DGKA F2R AHCYL2 SLC6A16 ATP10A INHBA ID1 LRRC66 LURAP1L GYS1 PLXNB3 NFIA KLF5 LYPD6B TAF9B CXCL10 SEMA6A LY6D GGT6 LIMCH1 NPDC1 FOSL2 KRT5 PPM1K PDE8A DIPK1A PFKL PTAFR CYP3A7 PECAM1 TCN1 PTP4A1 MMP1 CASP1 PRSS8 YIPF6 SPANXC ENTPD7 GAL3ST1 ZG16B UNC5CL SLC11A2 NR1H4 COL15A1 SLC27A3 CYP4X1 INSIG1 LONP2 MAB21L4 PPP1R1B MMP12 GYG2 FBXO32 CTTN IBSP TNFRSF25 HPS5 ENKUR CSRP2 NIPSNAP3A DUSP4 MYO3B AKR1C2 PTPRG PLEKHH2 CNDP2 STARD4 FGG SLC37A1 MPZL1 ALAD CEACAM7 TNFAIP3 QSOX1 ZNF827 LPCAT1 SIK1 MCTP2 ZIC2 STIP1 CC2D1A TOP6BL OSMR RAB9A SDCBP2 NSDHL MAFB VSIG1 TBC1D32 SPARC KCND3 APCS SLC39A5 IGFBP3 PLEKHH1 ELOVL6 KISS1R MINAR1 CTSE SLPI WDR33 ST8SIA4 GUCY1B1 TMC4 ERBB3 MATN2 AMOT OPTN ZNF75D LIMK2 TMPRSS4 RAB3D SLC16A14 MUC5B AKR1C1 PABIR3 TNS1 CXCL3 BRWD1 ENO2 IFIH1 STEAP4 NR2F1 CDH1 TRIP10 ZNF177 PTGFRN PIK3IP1 SLC6A20 ADM IFITM2 PLEKHF2 HOXB8 IER5L RIPK2 PLIN2 CACHD1 CTTNBP2 GLUL XCL1 ZNF91 CLIC5 AGR2 SIPA1L2 LAIR2 COL17A1 FASN FAM167A BHLHE40 CLIC2 RESF1 MAMDC2 ZNF345 TRIM31 PPP1R14D DNAJC3 TET2 EXT1 TPCN2 HLA-A DOCK8 GTPBP2 SP100 VPS9D1 CXCL17 SLC2A13 RNF19A ACVR1 TAPBP PCDH9 MMP3 IL7 ALDH3B2 PTBP2 DSG3 BGN GRAMD2A FFAR2 KMO IKBIP PTEN PGLYRP4 CTSB STARD5 CX3CL1 MYO1B TMEM117 RHOC FGA TSPAN31 ANO4 SDC1 DUSP8 TPST2 PRRG4 IGF2R S100A8 TPK1 VNN1 TRPS1 KBTBD7 MSX2 IGFL1 OGT FSCN1 FMO5 TAPT1 PCDHB16 TRIM15 CXCL6 KCTD14 MPZL3 EPB41L5 NEURL1B SC5D PRUNE2 CD14 PTPN11 HSPH1 DIP2B SERPINB2 CKAP4 CARD14 ATP11A ARL4D ADGRF1 SOX6 PRRX2 MIB2 ZNF224 SBNO2 PLSCR1 FBXL20 GOLM1 CPXM1 TMPRSS13 TGFBR1 SPRY4 TNFAIP8 PTPRD ATP6AP1 CYS1 ACKR3 KIAA0040 COL4A5 HLA-E FOXA1 SIPA1L1 MARVELD3 FARP1 CXADR HBE1 ZNF704 ZNF618 PRKACB PAEP S100P SYTL2 DEPP1 IL37 USP15 IDH1 SYNE2 LGR4 TXNIP FBLN1 EML4 TNS4 OXR1 PDCD4 MAP3K13 RAB7B CATSPERB BTG3 HYCC2 HK2 JAK1 SP110 RHOV CIB4 TMEM45A CHIA PTPRJ RASSF6 LYN BTG1 MTMR11 ST6GALNAC1 EIF4E3 ADAM28 CHODL TARS3 IL6ST HLA-DPB1 S100A7 HNMT SERPING1 MAPK10 ZC3H12A RHOBTB1 RAB38 LNPK DAB2 CAPN8 ATP2A3 GSE1 PPFIBP1 ERO1A UST DAPP1 RSAD2 SGPP2 FOS NRTN MMP10 ANKRD36 AKR1C3 ZMYND8 FAM171B CYP2C18 ZDHHC5 TLR3 PLAT SERPINA1 REL COL9A2 PROM1 CD47 H2BC21 USO1 ZNF782 PARP14 ELL2 SOCS3 SGK1 P2RY6 SUSD6 COBLL1 USH1C SPINK1 PITX1 EIF4A2 FAM20A TMEM184A RAB25 IRF6 TNC PCDH7 CLINT1 PDZK1IP1 CDR2L MOB1A KRT17 RBAK FAT2 SAT1 CPEB4 CXCL5 TNFSF9 SIDT1 NECTIN4 TSPYL5 CCPG1 SNX25 IL15 IFI44L GNAQ THTPA SCLY TCIM LBP ALPG PDLIM5 FUT2 TBC1D30 PAPOLA ARHGAP30 C1R ZCCHC2 LIMA1 KLK10 HABP2 RASEF SCD CCDC148 TOX3 TMEM41B RBBP6 SPRY2 ZFP36L1 ARID5B SCN3A USP53 CDH6 NYNRIN PCSK6 CAPN3 TNFSF10 CMPK2 SCD5 PRKD3 RNF145 UBA7 MMP13 IFIT3 PBLD FREM1 CCL20 BACE2 TPP1 HLF CLIP1 TPR ARHGAP45 NFYA SMAD4 ABCA12 NAMPT FNBP4 SEC24A BCL11A ARSJ DEPDC7 DSC2 MB PGCKA1 GOSR2 SH3RF1 PIK3C2B ANPEP GPR15LG SERTAD4 PDIA6 C1RL CRACR2B RTP4 STRN3 LAMP3 CHD9 ETS2 CAPN12 LAD1 EIF2AK3 RPS6KA2 FNTB GRIP1 SERPINB7 MATR3 MMP15 NPNT DOCK9 CXCL16 CDH17 HILPDA COL5A1 RFX7 CDC42EP5 NEDD9 NDRG1 HSD17B3 UBTD2 HLA-DPA1 PLRG1 SMAD1 SIRPA PCDHB7 TSPAN3 PLPP1 STAT1 ZNF780A C1orf21 ITGA2 RAB15 MN1 PIGA SMAD6 KRT6A SLC3A1 EHD4 TTC39B P4HA1 IFNAR2 GPR37 FREM2 LRP4 CSTF2 ESCO1 IL1A IL1B SPRR2B TMEM214 S100A14 ADCY5 OLFM4 HAS3 GRAMD2B ASRGL1 RHOQ DAPK3 BLNK FCMR EPHB1 HSPA1A CSAD KLK11 CPD CDC14B RNF125 ZNF436 NBPF10 TP63 NCF4 SUSD2 CFAP44 IFITM1 PPIC MACROD2 LMO7 LPAR1 CXCL11 TMEM163 SPTSSA TRIM69 MAGED2 NFKBIA STC1 SAMD9L SCOC C1S RND1 TMC6 MPZL2 NTN4 CXCL1 DNAH1 IFI35 SEMA4B NOTCH2 DNAH11 TJP2 PGF SELENBP1 IFI44 CXCL2 LAPTM4B XDH SERPINB3 PDZD8 RIMKLB PNKD MARK1 HLA-C IGF1R TMED10 GSDME IVNS1ABP ZNF703 TMEM63A LUZP1 MGLL SMIM14 CEBPD HINT3 PLXNA2 ANG SFN TMEM39A TRIM36 NR1I2 CHI3L2 ABLIM2 ZNF750 HEBP2 GLT8D2 SPAG4 PTPN13 TNIK HES1 XBP1 VPS18 EFS TCEAL8 KLK8 LNX1 SNX16 SPIN3 PSMB9 APOBEC1 HLA-DMB TMBIM1 GALNT4 SULT1B1 ISG15 DSP HMGB3 ABCC6 CLDN1 TLR5 RHBDL2 MECOM SLC35F3 PKP4 HOPX PPFIA4 SLC40A1 GABBR1 LAP3 GRTP1 GPX2 NRXN2 MAP3K8 MDM4 DNM1 EBI3 RPAP3 SPP1 DNER ADGRF4 LLGL2 GJB1 DCDC2 RGS3 ARLN EPPK1 PLEKHG1 DSEL HSD17B2 MSMO1 KDM5B DTNA HSH2D CEMIP BCL7A SLC35D1 PPP1R3B C2CD4A TSPAN8 PTHLH MEX3D CLEC7A NUMB PNRC1 EMB ATP10B IFI30 COL13A1 TANK IFI6 RNF144B KRT13 PGK1 TFAP2C MIDN VNN2 CYP39A1 LEFTY1 GK ALB TMEM165 B2M TGFA KIF21A EPAS1 HK1 SLC25A37 STOM C4BPA MORC4 SURF4 CRABP2 KRT14 MORF4L2 CCNJL UBE2B MFAP3L PIK3AP1 SYTL1 NCKAP5 MLLT3 TLE1 CCNY PARD3 EBF4 COL7A1 PRR15L ST6GALNAC4 PRLR RAPGEF5 C1GALT1C1 FBP1 IRF7 MFSD6 NHERF1 MEGF9 SLC1A1 MX1 PDE9A OAS1 RDH11 ONECUT2 CAPN5 OPN3 KCNQ1 KANSL1L ACE2 FAM13A VSNL1 TC2N TRIM38 GRHL3 PLD1 AQP3 CAB39L C8orf58 ZNF814 CHI3L1 TMEM40 EDN1 MARVELD2 XAF1 PSMB8 COL28A1 BPGM CIMAP1B DHCR24 KCTD12 PLK2 CPE SAV1 TMPRSS3 CTSS RMDN2 CDK12 CTSL VIL1 PARP10 TMTC2 SPRR1B KYAT3 GDA TUT7 PDE7A SREBF1 C21orf91 UNC93B1 CYP4F3 UGCG ARF1 CEACAM5 PELI1 CAPNS2 EFHC2 ANKRD22 RAP1GAP LGALS9 FARP2 KRT15 PBXIP1 NMNAT2 CASP7 TRIM9 KMT2A SLC44A4 TMCC1 ARMCX3 DNM3 CDK19 TSPAN12 LGALS4 RASSF4 FBLIM1 CADM1 SCGB2A1 COL21A1 VLDLR OTUD1 FA2H ERF PCMTD1 MUTYH IFNGR1 TRA2A PLAAT4 PREP TMEM37 P4HB CCR1 TPD52 GLDC CDKN1A EFNA1 IRX5 AZGP1 LONRF2 MAP3K5 ACER3 KRT20 ZNF626 RERG COL2A1 PDE5A CISH DHRS7 ANXA4 CFI TMEM64 MYH14 IFIT1 PADI3 SLC31A1 SPNS2 GJB2 BTG2 CMIP DUSP23 TMEM62 GLRX ENOSF1 TFAP2A GPR68 DNAJB13 APOOL CYP4B1 KCTD11 CLTRN NFAT5 BBOX1 TRIM22 FHDC1 YPEL2 ASS1 KCNQ3 PPBP CACNA1D FGD4 RIGI GOLGA8A SNAP23 KITLG IL19 PEA15 NOTCH3 PAPPA KLF8 SLC60A1 NHSL1 MFSD2A PLXNB2 CCDC62 TFF1 RBMS3 AQP5 ECHDC2 DENND2B PTGR1 BLCAP EHF COL4A6 PPP2R3A RSPH1 HS3ST1 ANK3 SLC17A5 ITGB4 RGS12 PLPP5 TMF1 PPP4R4 EPG5 BST2 NR4A2 ZBP1 CDC42EP1 KIF13A USP18 BAAT ZNF567 LYNX1 PLLP RIN2 PPP1R13L MAPKAPK2 MR1 RNF183 MUC20 DRAM2 GBP2 SH3PXD2B ARHGEF9 TEX9 HDLBP TSFM SYNPO2 ARHGAP32 PHKB CCDC186 CFH DPP4 OPA3 SLCO2A1 TNFSF15 VGLL1 ITPR2 HHLA2 CA2 WWP1 PIK3C2A APAF1 AKR1B10 MTMR1 PLAUR MAFF ROS1 NBEAL1 PLA2G4A GJB6 VPS37C XXYLT1 IL10RB DNAH2 MGAT1 ANGPTL4 HOOK3 TNFRSF11A TMEM59 ACSL4 ANXA10 ALPP FAAH2 TSPAN1 SNAPC3 RRBP1 RAB5A PER2 ABAT HLA-DQA1 DUSP16 SOX4 MDM2 LHPP ZNF320 POGK XPR1 CLDN2 MUC5AC ZNF189 TMEM167A PLD5 STARD10 LRRC31 SLC29A2 GPRC5C DOK4 ERRFI1 MOV10 NPAS2 ZNF718 DZIP3 NRARP TTC9 UGT2B28 MREG EPS8L1 OBSL1 TANC2 MUC4 BMP2 ST6GAL1 MATCAP1 JAK2 CLEC2B PRICKLE2 BATF2 PROM2 TJP3 EHBP1L1 GBP1 IL1RAP EPS8L3 NALF1 ITGB8 STX17 GLYATL1 PDK1 CASP4 SOD2 APOH PXDN FLRT3 RNF43 GRB10 MPC2 GTPBP1 MTUS1 SEC16B OS9 ADGRV1 CLDN3 CCNG2 ATP13A4 ING2 GPATCH2 BRCC3 GALC BDH1 PRDM1 TAGAP IL33 UGT2B15 RNASE7 RCAN2 FNDC3B CLCA2 SEC61B MOB3A ACTB ALPK3 DDIT4 ARRDC1 CLIC4 TRIM29 SLITRK6 DLG1 RIT1 SLC44A5 CLRN3 PPP1R14C USP28 GPC1 PPARD FGFR3 TOX TMEM259 FXYD2 PLXNA3 SOX2 NOX1 LAMA5 MAB21L3 RUNDC3A EFNA4 HLA-G CACNB2 JUN ZNF587 ARRB1 ZMYM5 CLDN23 CORO2A HELZ2 L1CAM HPGD PYCR2 SYTL4 BCL2L11 SLC43A2 SH3RF2 EPOR KDM3A TAP1 MARCKS PCDHGA4 FADS3 CADPS2 HLA-B UTP14C IRF9 SCAF4 COXFA4L3 WLS HECW2 C3 MALL MOB3B BAG3 SESTD1 ADAMTS9 IGSF3 SLC6A8 ID3 NECTIN2 ACMSD TRIM5 GUCY1A1 PIK3R1 TMEM125 TFCP2L1 SPINT1 SRPX2 PRODH PID1 B3GNT3 TBC1D8B UGP2 NXT2 SULT1C2 FUCA1 ZNF641 PGGHG DST DNAJC15 SPDEF FAM110C SNX12 LRRC41 ASAH1 TRAM1 HDX C9orf152 CRYBG3 DYNC2I1 N4BP2L2 STK38 CRYBG2 SNTB2 ACSM3 CARD16 MXI1 TRIM14 TMTC3 CARHSP1 STAT3 SLC22A23 GCNT3 CELSR1 TMED2 THRB OSTM1 PRAP1 IL1R1 FKBP14 PLXND1 DDX17 COL27A1 WIPI1 BCL2L1 TCF12 RTCA SERINC2 ZNF738 CDC42BPA ALDH2 GNE LYZ RASGRP1 SLC5A3 SLC46A3 THSD4 TMEM45B NR5A2 DIRAS2 ALDOB SHANK2 CYP2C9 PTPRH ANKRD23 CLSTN1 FRMD3 C5 OVOL1 SESN2 CDK18 SH3BP2 ADTRP EFNA5 GPR157 SLC28A3 PDP1 EGLN3 INSR ABCA7 TSPAN13 BDKRB2 MAGT1 STON2 CGN TBC1D2B CMTM3 DDR1 GPBP1L1 TBX15 BMP1 ENTPD2 TRIB2 NCOA7 TRPM4 RAB8B TEF BCAT1 PI3 NME7 RNASE4 CSTB GALNT18 RND3 ACSL1 NAPSA CFLAR EPSTI1 LDAF1 KIAA1217 AGFG1 MPP7 SLC6A14 KLHDC7A CEACAM1 MIA2 RASGEF1A PDIA3 TPM1 C9orf57 STBD1 IFT70A ETV6 MAST4 BACH1 IQGAP1 MINDY2 GNAI1 KCTD6 CKB EVA1A RBPMS MTMR12 ACTN1 CLEC2D RNF24 ZFAND6 STAU2 ATP7A HLA-F TMEM51 FUT6 IGFBP7 KCNK3 ENO1 AICDA SLC39A8 CEL NHLRC3 EMP2 QPRT CLMN EIF2AK2 VPS13C CD82 SPRR3 KCNC4 FN1 PTPN2 IER5 GAREM1 DEGS2 CEBPA GANAB CP FAM149A KCTD15 SERPINB13 KNDC1 GK3 TNFSF13 VTCN1 RNASET2 SMPDL3A DCBLD1 PLBD1 KIT MGAT3 LY6E TMEM140 GGCX GJB5 FDFT1 SAA4 ELF3 OSGIN2 HECTD1 SNX18 RSRP1 ATP1B1 SNCAIP MRAP2 FUT3 SYT8 GGTLC1 CTSO PTCH1 APOL2 TTC3 UGT8 CCL2 HSPA6 GFPT1 FMNL2 SOCS2 THBS2 SCN9A PTGS2 GBA3 KHDRBS1 PLA1A PADI2 CTTNBP2NL BNIP3L PAM ARHGEF10L TP53INP2 SLC44A2 CFHR2 OAS2 MAGED1 ZSCAN4 SPINK5 HSP90B1 RNPC3 DENND2A CSGALNACT1 FXYD3 ATP8B1 DENND1B PIK3R3 SORBS2 REEP1 FABP5 SUSD4 NCOA3 OCLN BANK1 NPC1L1 CALR CTSC WSB1 SLC67A2 ZNF467 PDGFA AHDC1 FOXP1 LMF1 UCP2 P3H2 PPP1R3C HERC6 SQLE SOX15 KDM4B PRXL2B HNF1B THSD7A NREP MSTO1 FEM1B SPIDR FUT4 SLC25A27 RAB14 SLCO3A1 SLC44A1 IL36RN PGRMC2 NDNF BOD1L1 PPP2R2B ZNF395 MYLIP DYNC2LI1 AZI2 CCDC198 CHST4 PTK7 PTPRK SLC2A3 SUOX GPR137B PPP2R5B PHF11 C1QTNF6 WDR72 EPB41L4B HTR2C APOL6 TTYH3 TRPC6 CASP8 TREM1 GOLGA2 EGLN1 TMEM65 BRD10 ZNF117 SLC27A2 TACSTD2 SLC12A2 ATP7B NIPAL2 TEAD2 GPR160 CFAP96 JUND CASP10 AK7 MAF NLRP7 HSPB1 CEMIP2 DEPTOR SERPINB4 RHOXF1 BTN3A3 RASSF7 SEC14L4 PNMA2 GSTA4 MAP4K5 DUSP6 BAMBI TEP1 HMGCS1 RNF128 ATOSA SLC5A9 IL1RN POFUT4 PSMG4 TMPRSS2 BNIP3 MKNK2 TRIM73 PPARA PCSK9 LGALS2 ANKRD37 C1orf115 SUCNR1 ODF2L SH3PXD2A KDELR3 SH3TC1 RIMKLA CHSY1 MUC1 RGL1 PBDC1 ERICH5 ZHX2 RHEX ZNF493 PCDHB10 DENND2D LOX BTN3A1 KLF9 RBM6 RAPGEF2 ALOX5 DUSP9 ZFP57 ST3GAL1 TNFRSF14 ALDOA AGT LRP5
